Paper: PMC6358614
Source: Rummagene, which extracts columns of genes from supplementary tables. Genes are given as human symbols even where the study used another organism, and not in the table's order.

Column: 41598_2018_37913_MOESM1_ESM.docx-0-Diacetyl_vs_control
Caption: these concentrations did not induce significant cytotoxicity at 6 or 24 h (Supplementary Fig. **S1**)  Supplementary information
Genes (8): SORCS2 PAPSS2 KRT13 DHRS9 CDC20B TAX1BP3 KRT4 MACROD2

Column: 41598_2018_37913_MOESM1_ESM.docx-1-2_3-Pentanedionel_vs_control
Caption: these concentrations did not induce significant cytotoxicity at 6 or 24 h (Supplementary Fig. **S1**)  Supplementary information
Genes (10): GPX2 PAPSS2 KRT4 IL33 PTGS2 SCGB1A1 KRT16 CSF3 CPXM2 KRT14

Column: 41598_2018_37913_MOESM1_ESM.docx-5-Gene
Caption: these concentrations did not induce significant cytotoxicity at 6 or 24 h (Supplementary Fig. **S1**)  Supplementary information
Genes (11): PROM1 DNAAF1 CC2D2A TEKT1 CFAP70 SPAG17 DNAH12 DNAH6 CFAP221 DNAI1 DNAH3

Column: 41598_2018_37913_MOESM1_ESM.docx-6-Gene
Caption: these concentrations did not induce significant cytotoxicity at 6 or 24 h (Supplementary Fig. **S1**)  Supplementary information
Genes (31): GPX2 DNAH12 KRT14 PROM1 CCNL2 GAPDH DNAI1 SPAG17 CSF3 DNAH3 KRT16 CDC20B CFAP70 PTHLH KRT4 DNAAF1 ALDH1A3 CCL20 CCDC14 TEKT1 CPXM2 CXCL6 PAPSS2 MACROD2 IL33 SORCS2 CC2D2A DHRS9 KRT13 TAX1BP3 PTGS2
